Paper: PMC5371291
Source: Rummagene, which extracts columns of genes from supplementary tables. Genes are given as human symbols even where the study used another organism, and not in the table's order.

Column: pone.0173413.s003.xls-Data_summary_raw_and_normalised-Fold_change_is_expressed_relative_to_anesthesia_only_treatment_anesthesia_only_is_control
Caption: transcripts are available online as S1 Table and RNAseq data files are available as **S1 Dataset**  RNAseq datafiles.Each piglet has a separate sheet.(XLS)  Click here for additional data file
Genes (181): ZNF24 PEX5L FHL2 THSD7A SYT16 SV2B HSPA12A AMOT PCDH7 FITM2 KCNC3 IL6ST ABL2 CSMD1 SLC9A7 AGO2 PGAP1 TTBK2 MGAT5 MAP3K9 DCP2 KIF1B NR1D2 KLF13 HLTF CNN1 ATCAY TTL DDI2 QKI SLC30A4 ZYG11B VPS8 CACNA2D1 RMND5A DNAJB13 HMBOX1 LMBRD2 PTPRD KSR2 STXBP5L KCNJ3 CDKL5 UBA6 KLF9 RGS7BP ADAM22 ALDH1L2 PRKCB SLC12A2 TOX3 PTPN11 UNC13C RAPH1 SCAI PPM1E SESN3 CAMK4 STOX2 ELK4 CALCRL SEZ6L KPNA6 ENTPD1 RASSF2 FZD3 MMP16 SLC24A2 AP1G2 TACC1 SELENOI GABRG2 PLXDC1 SOX5 STRN GNAQ PDPK1 SACS LOX GDAP1 PCDH8 KBTBD3 CLOCK AGL ATF6 LNPEP PIAS1 INPP4A JAML PRIM2 HK3 CEP350 PTAR1 ERC2 MMP11 PBX1 AMOTL1 MGAT4A DIXDC1 ZNF256 PPP1R9A AP3M2 RFX1 ARHGEF12 ACTA1 EDIL3 SETD7 GATAD2B GABRB2 CTHRC1 APPBP2 GNA13 DDR2 SORT1 RXRG CHRM3 SLC35E1 IGSF9 MINPP1 ERMP1 KIF5C LRRC8B KLHL24 SLC13A5 SLC4A8 TRAK2 R3HDM1 PTEN TTLL7 FKTN RAB11FIP2 EHD4 SEMA5A SLC23A2 ATE1 FAT3 AFF4 AVL9 HECW2 SLC6A1 BMPR2 GUCY1A2 SLC38A1 ENPP5 NFAT5 ATRX MED13 AHCYL2 LRP6 DND1 SOCS4 TMOD2 FRS2 ZNF671 ATRNL1 CPEB3 DEPTOR SLC60A1 LATS1 CFAP100 PJA2 CHM FBXO32 PCYT1A MAN1A2 FSD1L PTPN4 FOXN3 NKAIN3 SMAD3 PITPNC1 ST8SIA3 GRAMD1B FEM1B UNC80 CAMK1D RORA UBR5 ZNF398 NUFIP2 SEMA3E
